Paper: PMC11088154
Source: Rummagene, which extracts columns of genes from supplementary tables. Genes are given as human symbols even where the study used another organism, and not in the table's order.

Column: 40246_2024_Article_613.nxml-Table_1-Gene_name
Genes (23): HEXB, SLC17A5, CLN6, SGSH, GNPTAB, GALC, NAGLU, IDUA, GAA, HEXA, GBA1, ARSA, PSAP, GALNS, GLA, TPP1, ARSB, PPT1, SMPD1, IDS, NPC2, NPC1, GLB1

Column: 40246_2024_Article_613.nxml-Table_2-Gene
Genes (20): SMPD1, TPP1, GLB1, IDUA, PSAP, SLC17A5, NPC1, IDS, ARSB, NPC2, ARSA, GALC, HEXA, GBA1, PPT1, GNPTAB, GALNS, GAA, CLN6, HEXB

Column: 40246_2024_Article_613.nxml-Table_4-Whole_exome_sequencing
Genes (10): AGL, CCN6, TET3, DONSON, SLC30A10, GM2A, LIPA, SETD5, NEU1, PIGG

Column: 40246_2024_613_MOESM4_ESM.xlsx-Diagnostic_yield-Gene
Genes (21): GNPTAB, ARSA, ARSB, CLN6, GALNS, PPT1, TPP1, NAGLU, GBA1, HEXA, IDS, GLB1, HEXB, IDUA, NPC1, GLA, SGSH, SMPD1, GALC, GAA, NPC2

Column: 40246_2024_613_MOESM5_ESM.xlsx-Table-Gene
Genes (18): GNPTAB, GBA1, GLB1, NPC2, NPC1, PPT1, SMPD1, GAA, IDS, IDUA, PSAP, GALNS, NAGLU, CLN6, GALC, ARSB, SGSH, ARSA
